Paper: PMC6766409
Source: Rummagene, which extracts columns of genes from supplementary tables. Genes are given as human symbols even where the study used another organism, and not in the table's order.

Column: v1.xml-Table_1-Gene
Genes (5): AR, ERVW-1, GAPDH, LGALS13, LIN28B
